Paper: PMC11439728
Gene lists read by software from the paper's tables and supplementary files (Rummagene). Names were converted to human gene symbols, whatever the organism studied; row order is not kept.

Column: Table_1.csv--Gene_Symbol
Genes (185): NRIP1 PPP1CC PRNP NAGLU NDUFA9 NPY5R ACE NPAS2 DRD2 SLC6A4 PML PPARG SELP VIPR2 SPR NR1D1 EMD IGF1 EDN1 CSNK2A2 CLOCK KCND2 PLAT INS ASMT EZH2 RBM4 HCRTR2 SIRT6 ADCYAP1 RORC CREBBP CREM TIMELESS CIPC NPY PPP1CB MAPK8 CHEK1 MTNR1A GNRH1 PER3 PPP5C VWF NONO PROK2 TCAP NAMPT FOS SRRD GHR CACNA1C CRH CHEK2 DBP RAI1 PRL PF4 RORA NR3C2 IMPDH2 KDM2A FBXL3 FBXW11 CRY1 TRPM4 RBM4B SKP1 GH1 NFIL3 LEP BHLHE40 IL6 ASS1 VIP AVP TPTEP2-CSNK1E CSNK2A1 GHRL EGR3 AKAP9 BDNF LMNA OPN4 PER1 APOE CIART NR1D2 GSK3B AGT USP2 HDAC3 POMC CUL1 RORB CSNK1E IL1B BMAL1 KLF9 ZFHX3 GCG CDKN2A PIWIL2 EP300 AANAT APP KAT5 BGLAP MAGEL2 MTA1 MDM2 SERPINC1 HLF NMS NALCN SCN5A METTL3 NKX2-1 F7 SPSB4 TIPIN USP9X GATA4 KCNQ1 F3 HNF4A PASD1 MTNR1B TP53 MTOR CRY2 THRAP3 RYR2 CD36 PPP1CA AHR SIRT1 REN MAPK1 NPPA TOP1 SST PPARGC1A NOS3 GNAQ ALB ADCY10 NOCT HTR1A TARDBP NR3C1 NCOR1 TEF PER2 ADRB1 ADIPOQ DRD4 BTRC SFPQ KMT2A UBE3A TPH1 NPPB TNF PTH BMAL2 GJA1 MYBPC3 PPARA HTR7 SERPINE1 DPYD LAMP2 CSNK1D HCRT NCOA2 NR0B2 PHLPP1 KLF15 CREB1 FLNC KDM5A MLIP BHLHE41 CRP

Column: Table_2.csv--Gene_Symbol
Genes (18): PCSK1 MC3R FTO INS LEP MC4R ADIPOQ UCP3 BDNF POMC PPARG ADRB3 SIM1 ENPP1 CAST GHRL UCP2 LEPR
